Source: Rummagene, which extracts columns of genes from supplementary tables. Genes are given as human symbols even where the study used another organism, and not in the table's order.

Genes (7): ALOX12, DNAJB6, HERPUD1, IFNG, JDP2, MAPK14, OTUB1
Column: JCMM-29-e70519.nxml-TABLE_2-Gene_symbol

Genes (38): ABCC1, ACSF2, ACSL3, ACSL4, ACVR1B, AGPAT3, AIFM2, AKR1C1, AKR1C2, AKR1C3, ALB, ALOX12, ALOX12B, ALOX15, ALOX15B, ALOX5, ALOXE3, ANGPTL7, ANO6, ARRDC3, ASNS, ATF3, ATF4, ATG5, ATG7, ATM, ATP5MC3, ATP6V1G2, AURKA, BAP1, BECN1, BMAL1, BNIP3, BRD4, CA9, CAPG, CARS1, CAV1
Column: JCMM-29-e70519-s001.pdf-1-Gene_Symbol

Genes (38): CBS, CD44, CDKN1A, CDKN2A, CDO1, CEBPG, CHAC1, CHMP5, CHMP6, CISD1, CISD2, CS, CYBB, DDIT3, DDIT4, DNAJB6, DPP4, DRD4, DRD5, DUOX1, DUOX2, DUSP1, EGFR, EGLN2, EIF2AK4, EIF2S1, ELAVL1, EMC2, FADS2, FBXW7, FH, FTH1, FTL, G6PD, GABPB1, GCH1, GDF15, GOT1
Column: JCMM-29-e70519-s001.pdf-1-Gene_Symbol_1

Genes (35): GPT2, GPX2, GPX4, HBA1, HELLS, HERPUD1, HIC1, HIF1A, HMGB1, HMOX1, HNF4A, HRAS, HSD17B11, HSF1, HSPA5, HSPB1, IDH1, IFNG, IREB2, ISCU, JDP2, JUN, KEAP1, KLHL24, KRAS, LAMP2, LONP1, LPCAT3, LURAP1L, MAFG, MAP3K5, MAPK1, MAPK14, MAPK3, MIOX
Column: JCMM-29-e70519-s001.pdf-1-Gene_Symbol_2

Genes (25): MT1G, MT3, MTDH, MUC1, MYB, NCF2, NCOA4, NF2, NFE2L2, NFS1, NGB, NNMT, NOS2, NOX1, NOX3, NOX4, NOX5, NQO1, NRAS, OTUB1, OXSR1, PANX1, PCK2, PEBP1, PGD
Column: JCMM-29-e70519-s001.pdf-2-MIR137

Genes (32): PLIN2, PLIN4, PML, PRDX1, PRDX6, PRKAA1, PRKAA2, PROM2, PSAT1, PTGS2, RB1, RGS4, RIPK1, RPL8, RRM2, SAT1, SCD, SELENOS, SESN2, SETD1B, SLC1A4, SLC1A5, SLC2A1, SLC2A12, SLC2A14, SLC2A3, SLC2A6, SLC2A8, SLC3A2, SLC40A1, SLC7A11, SLC7A5
Column: JCMM-29-e70519-s001.pdf-2-PHKG2

Genes (29): SOCS1, SQSTM1, SRC, SRXN1, STAT3, STMN1, TF, TFRC, TGFBR1, TMBIM4, TNFAIP3, TP53, TP63, TRIB3, TSC22D3, TUBE1, TXNIP, TXNRD1, UBC, VDAC2, VEGFA, VLDLR, XBP1, YWHAE, YY1AP1, ZEB1, ZFP36, ZFP69B, ZNF419
Column: JCMM-29-e70519-s001.pdf-2-SNORA16A

Paper: PMC11965884
